Paper: PMC10663164
Gene lists read by software from the paper's tables and supplementary files (Rummagene). Names were converted to human gene symbols, whatever the organism studied; row order is not kept.

Column: 42255_2023_904_MOESM15_ESM.xlsx-EDF_3g-Relative_mRNA_expression
Caption: **Source data**  Statistical source data
Genes (10): C2 KAT8 MT-ND5 MT-ND4L MT-ATP6 MT-ND1 MT-ND2 MT-ND4 MT-ND6 MT-ND3

Column: 42255_2023_904_MOESM13_ESM.xlsx-EDF_1m-Unnamed_1
Caption: **Source data**  Statistical source data
Genes (6): TOMM20 TIMM23 HSPD1 MFN1 HSPA9 MFN2
